Paper: PMC9046390 (part 1 of 2)
Gene lists read by software from the paper's tables and supplementary files (Rummagene). Names were converted to human gene symbols, whatever the organism studied; row order is not kept.

Column: 41467_2022_30017_MOESM3_ESM.xlsx-Unannotated_3_UTRs-Unnamed_10
Caption: We applied F3UTER to 3’ unannotated intergenic ERs identified by Zhang and colleagues**1**  Supplementary Data 1
Genes (220): RIN3, TOX2, TBXAS1, ANKMY2, SSBP1, ARMCX3, TSLIG2, BEX3, MASP1, ABCB9, S100B, MYADM, IGF2BP2, NUP62CL, BTD, FAM217B, VWA1, ZNF621, BARX2, FHIP2B, GPAM, GPR12, SPRED1, SLC30A9, G6PC1, SETD7, RILPL2, NPTXR, ST6GALNAC1, ATIC, OVCH2, ITGAX, PPP1R3C, ORMDL1, SEC31B, GP2, SEPTIN7, IFTAP, KIF1C, USP19, TSPAN33, FRMPD2, TTLL12, GCK, SLC25A48, CD93, CYP4F12, VEGFB, COL4A1, CFAP97, ZNF487, RBPMS2, FAAH, PTGIR, CGA, ABTB1, IVL, SOCS2, ABCA6, ZMIZ2, IL20RB, CRYZ, DLG4, KBTBD2, GATD1, IL1R2, NABP1, KRT24, OTUD6B, UBC, PRSS1, PICK1, MOGAT1, CHI3L1, MILR1, ATXN3, GRK1, ANKRD30B, IL22RA1, SERPINB9, SLC6A11, TMEM18, DCAF16, DIP2A, TMEM218, SSBP2, NCR1, PKHD1L1, SLC17A2, UQCRQ, CNDP1, AGR3, HOMER1, HLA-A, EGLN1, AKNA, PLA2R1, RUFY1, ITLN1, GGT5, DECR1, SLC28A1, FCN2, CSRNP3, ARL3, PPP2R2D, BSN, ZFP62, RPSA, TCAIM, MBL2, HK2, GPRC5C, HEMK2, FAM120AOS, SLC52A1, HAP1, ADGRB2, ARL4D, TMPRSS4, ITPRIP, FAM50A, SMIM12, MRPL43, PTDSS2, PML, NAF1, GEMIN8, TRMO, ZSCAN23, ZNG1A, SPIN2B, RPL34, GATM, ALG13, DIS3L2, CSRP3, KASH5, MEP1A, TOM1, RPS15A, BAZ2B, GRAMD4, UQCRC2, GALNT15, ZDHHC21, NRSN1, TMEM161B, CUL7, ZRSR2, SDHA, PROK2, ZNF761, ASGR1, CD300C, PBLD, RAMP1, TOP1MT, C2orf76, RPL18A, OR2T8, COL19A1, S100A2, PHTF1, EMC2, TNNT2, CTSB, SLC66A1, BCL6B, LSM5, WDR75, ZDHHC9, CHRNE, FGA, CD99, HPX, ARRDC2, RASSF2, NAPB, NDFIP1, APLNR, STRN, MAPK14, SERPING1, FHL3, ZNF844, C1QB, PSPC1, DHTKD1, MAP1LC3B, HGFAC, DNPEP, ARMCX4, FAM216B, LYPD5, MFNG, C3orf52, TMEM98, ZNF74, ARL5A, ATP5F1D, PHC3, CYP27A1, MERTK, IFT25, SLC29A1, SEC22A, APOL3, TRIM27, NOMO1, AARD, E2F2, C19orf12, NPM2, DDO, OFD1, RRM1, HLA-DQA1, RTL8C, SPRED2

Column: 41467_2022_30017_MOESM3_ESM.xlsx-Unannotated_3_UTRs-Unnamed_12
Caption: We applied F3UTER to 3’ unannotated intergenic ERs identified by Zhang and colleagues**1**  Supplementary Data 1
Genes (1435): SDHAF4, FRMPD2, CACNG5, POLR1B, PDK1, ILDR2, ACOX3, DTX2, ZNF813, DHODH, CDH2, KLRG2, ZNF211, MOV10L1, GPR55, TNKS2, TTBK1, PRLHR, TTC23L, SERPING1, EGLN1, ABCB11, PCDH17, XIRP2, RIN3, VAV3, CTH, NXPH1, UTS2R, CIMAP2, SEPTIN7, DOCK11, BRWD3, FAM216B, GKN2, TMPO, SNX19, SYNPO2, TRMT9B, ZNF236, KRABD3, HNRNPH1, RAPGEF2, MPZ, KCNJ1, ATAD1, FAM120A, ZDHHC13, ABTB1, APP, MT1HL1, GOLGA6A, SCAMP1, NRXN3, KCNA5, CD244, GATA4, PTN, RANGAP1, OLR1, MFSD6L, CFAP46, LTBP1, TRAPPC6B, IGFBP4, ANKFN1, BCAM, TIMM8A, GLUD1, LTN1, UFL1, IRF2BP2, SGCB, SFXN4, PTGER2, PHF20L1, SMIM12, GATM, ANKRD13C, SLC10A6, GABRA4, NGB, OR2T8, BRAT1, OR13J1, BNIP3, SLC35B4, LGR6, CD200, CNDP1, MZT1, KCNS3, TMIGD3, MBTPS2, ACTR3, GRAMD1A, TCF21, ZNF487, GP2, IL12RB2, AKAIN1, CCNO, RTL8A, OSTF1, RPF1, FGF12, SPCS3, KCNH8, STYK1, CC2D2A, TRMO, TMEM144, ZNF773, LAMP5, DENR, EFCAB13, EDIL3, ALK, CDK20, SSBP2, ITPRIP, SVOP, FBXW12, SLC16A13, MUC17, ADGRB2, ACOT12, CFAP206, PBLD, TRPC7, PIGP, AGPS, G6PC1, ARRDC2, NOM1, FBXO8, CHI3L1, CYCS, IL17REL, AASS, URAD, FOXD2, CYP4F12, SEMA3B, SLC29A1, ENOX1, CPSF2, MUC4, PRMT3, TRAT1, OVCH2, CSF2RA, UBE2J1, CASP1, LHFPL1, ATP6V1B2, NDNF, ARHGAP31, TMPRSS2, MBL2, ZNF555, ZNF844, BAZ2B, NOTUM, LHFPL7, EXOC2, RALGDS, ZNF800, COA5, DRAP1, LYPD6, SLC10A2, MPZL2, CTNND1, WDFY1, MOB4, MTF2, ARL16, TRHR, SURF6, ST6GALNAC1, SLC52A2, MSH3, CSRNP3, SPRED2, NFRKB, ZNF517, BRD2, ZCCHC4, KBTBD3, C1QB, KIAA1755, ZCCHC9, MOGAT1, CTTNBP2NL, PABIR3, CEP128, SP140, BTD, FUNDC1, FGB, ZNF638, FOXI2, GRID2IP, RWDD2B, PTPRF, SENP6, XPNPEP2, HDGFL1, SNX13, SLC9A2, SLC17A6, ADGRG7, NRG1, TOX2, IFNAR1, PNPT1, MAPK14, ANKMY1, FRA10AC1, FAM3C, H2BC4, MAS1, PDZD9, RAB6C, PLA2R1, HSPB3, USP33, PAK1IP1, BIRC6, GLT1D1, UBXN2B, GATD1, FRRS1, ZFAND1, HOMER1, CARD16, PPP1R12C, ZBED8, IFI30, RNF216, PCDH7, TRIO, PCDHB2, PDE3A, RMND1, HEMK2, NCALD, KLF2, H3C13, C16orf96, OGDHL, LRP1B, CDH26, EOLA2, CDK9, ARHGEF3, RSPO3, MOGAT3, TMSB15B, SPRTN, LIPH, SERF1A, PLOD1, C1QTNF8, EXOC6B, PLD1, GID4, SLC22A9, GPR12, TLR5, GSTA1, SHROOM4, KPNA2, RAPGEF1, MASP1, NUDT18, SDHA, PROSER3, MIDN, PDZRN4, UMPS, GSDMB, CDCA2, OR14I1, ZSCAN20, SBSPON, NME5, NEK10, NSL1, SEC24B, PANK1, GPD1L, RBM17, EXOSC1, CRHR2, HORMAD1, ANKRD16, DHX35, SNRNP70, ASCC1, HCFC2, SMC1A, FOLH1, TLN1, IQGAP3, DYNC2I1, ADAMTSL2, TMPRSS4, TRAPPC9, MAP4K5, KCNN4, CCND3, ACACB, ZFAND2A, FHIT, PLSCR4, MSL1, ZNF565, PHYHIP, ZRSR2, CD300C, SERPINB4, MBOAT1, EHD3, UGT8, MRPL17, DCLK1, MYOM2, NAA50, MYO18B, KIAA1586, H3-5, CFAP97, EOLA1, ARSJ, VWA5A, MAP3K7, ARL5A, MUC21, RAPGEF4, POMGNT2, ZNF157, SPTBN2, TSPAN33, TSPO, GPNMB, CA4, RASA4B, FDX1, AKIRIN2, RIDA, AKR7A2, CYP2C19, TENT2, FYN, GPRIN2, WDTC1, TXK, PPA2, PPFIBP2, OXR1, C2CD4B, NICOL1, PIP4P2, SPRY1, POFUT3, PLS3, LTBP4, TINCR, DOHH, PDK4, INVS, TMEM154, CCDC160, SLAIN1, RGPD8, LGI2, TAS2R5, METTL8, ARL14EP, APLNR, ZNF622, IFITM1, DDRGK1, PLSCR1, ARK2C, SLIT2, CFHR3, SF3B5, RRP1B, BSN, METAP1, TMCO1, RASSF10, GLRA1, CARD11, HLA-DRB1, NDFIP1, ZMIZ2, PARN, LUZP2, CSGALNACT2, ALDH8A1, IL20RB, CACNG4, GPRC5C, FHL5, ZNF708, RAMP3, SLMAP, NPY1R, PTPN20, SPINT3, TMEM174, HACD4, ECRG4, RPS15A, PIK3CG, KATNBL1, PLAC9, GRM5, RCSD1, PLRG1, OTUD6B, HPX, EDA2R, CLVS2, PDCL3, RNF11, PJA1, ATOH8, PRSS1, CREBL2, MFSD11, TMEM18, RBM41, DECR1, ZNF98, CDNF, LPAR4, ULBP3, GPR160, QPCT, ACBD7, ABHD17B, GFPT1, KCNA4, RBM19, NMD3, ZC3H15, ZNF234, TMEM161B, EMC2, CCDC158, FBXL4, IL1RAPL1, NTRK2, TMEM242, COX7C, LONRF3, LIPT2, HMGN3, ING2, FAM135B, CLEC18C, WDFY3, ISX, KCNK5, DIO1, MEGF11, SLC67A2, RPSA, RND2, ZNF573, PITX1, TRA2B, ABCB7, FAM110B, PFKFB3, LRRTM4, LURAP1, SWI5, EXTL3, SLC2A3, KCTD9, SUPT3H, TXNL4B, AKAP10, EMB, ST6GALNAC5, NMRAL1, KLHL34, GLP2R, SF3B3, TNNT2, HK2, ASB8, SCN2A, COG6, ADGRE3, GSDMD, MICAL2, ANKRD49, ZDHHC21, AP5S1, SMPDL3A, RGR, GALM, AMZ1, TBC1D19, KIF5B, ITGAX, GAL3ST3, STX7, MARCHF1, CDRT4, IMP4, AMD1, ARHGAP8, ARL4D, ZNF415, TSPAN13, SERINC3, H2BC12, ZNF717, CLEC18B, DST, MSRB1, DNAJC22, ADK, LTBR, FBXO36, SAP30, MYBPC1, WNT16, DPP8, IGF2BP2, ZKSCAN4, ZCCHC14, EXOG, E2F2, ZNF71, ZNF621, BYSL, ATP2B3, STBD1, DSC3, METTL2A, HDAC11, ZMYM4, YIPF7, ADCY5, GSTA3, XIRP1, EFEMP1, SERF1B, AGXT2, ALDH3B2, SPIN1, STATH, PPP5C, NYAP2, PICALM, OSTN, AGTPBP1, HIF1AN, GRK1, RERG, MAP7, PKD2, SLC2A8, ZXDA, ARMC9, SELENOK, FSCN1, SPIN2B, CLNK, IL17RD, ACAD11, IBA57, PTGIR, ITGB1BP2, PLA2G5, BLVRA, TOP1MT, PCDH10, UGT2B7, PRPH2, MMGT1, CCNT1, SMC3, APBB1IP, TULP2, ST8SIA6, PML, LUC7L2, KCNMB4, LTC4S, RBMX2, LOC102723971, PIK3R5, SP5, ALDOB, SIN3B, MED8, QARS1, PALS2, VCPKMT, ZNF74, ANKDD1A, ALOX15, PLEKHA8, FXR1, DUSP22, IL22RA1, COA4, ZNF678, RBM43, MEAF6, CLU, ZNF805, SLC27A4, ISG20L2, DSEL, DARS2, MINDY3, CDH8, NTNG1, OFD1, AOAH, MYADM, MDGA2, SERPINB9, MVK, ZNF556, SIAH2, CFHR5, DUSP3, NIPBL, RSAD1, NRIP3, MSRB2, TMEM38A, SCRN3, ABCA6, IFI16, SH3BGRL2, HEYL, KBTBD2, INSL6, ATP10A, KLHL1, DLC1, GABRR2, RNF19B, CASP5, COBLL1, DIP2A, TRIM8, URB2, LFNG, FADD, ZAP70, ITPRID2, AADACL3, UBE2V2, ANK3, TRIM23, SETD7, EEF1A1, IP6K2, ABCF3, CPS1, IFIT5, GALNT5, FHL2, SLC36A1, AS3MT, RTL8C, PNP, UFM1, C3, PTGFR, RAB18, ZNF554, H4C9, EIF1AD, CISD1, PPP1R3C, STMN4, FAM151B, GLUL, FAAH, PICK1, FAM149A, UBIAD1, GGA2, CIMIP5, DCDC2, GASK1B, POLR3C, ZNF568, GSTM5, NOL10, SP140L, PROK2, BTLA, LRRC31, ABHD15, TACC3, USP25, ARHGAP40, PCDHB15, JMJD1C, TCAF2, CDC42EP4, MASTL, HSD17B7, CLIC2, ZNF761, ENPP6, TMEM168, MSANTD1, OSBPL2, ZNF557, BBS12, SLC25A28, COL14A1, DBF4, CETP, CHCHD3, FBXO34, TYK2, IGSF11, NAGK, CCNL1, IFTAP, NMRK2, CHCHD4, CDK18, MAGI3, NABP1, TMEM132B, MRPL3, TAF1A, FOXD4L1, AQP1, ZNF136, ABCB1, SLC52A1, ROPN1B, CDC5L, RBP5, MPDZ, FOSL2, ZMYM1, GPAM, LMAN2, PPWD1, TCAIM, ZNF207, MMAB, VPS54, ENTREP1, ABCG1, DEPTOR, CATSPER3, PCP4L1, DMRT2, MAP2K7, FKBP2, SPSB1, CFH, FGD2, ZKSCAN3, LILRA1, FIBIN, DHTKD1, BCO1, AARD, TMEM164, SULT1B1, CYTIP, OPCML, NEDD4L, TSPAN15, SPINK1, TMEM192, ANKRD62, RRM1, NT5C1A, GRIA2, GOLGA8K, RGS22, RSPH3, SLC17A2, SGPP2, SLC9C1, ANKRD33B, PDE6D, NARS1, LRRC34, ZNF714, NTF3, SOX5, GOLGA8T, SLC6A11, ZBTB7A, VPS41, DCAF12L2, C7, RITA1, MRPS30, IL1R2, NIPAL3, HGFAC, ENPEP, NPR1, RASSF2, CXCL13, AVPR1A, TAF12, IVL, ZNF354B, ZNF75A, TRPC4, SNX18, PRR5L, DBH, VCAN, DCAF16, USP40, TMPRSS5, CXCR1, HLA-A, NMNAT1, CLHC1, NRSN1, AK5, PFKFB4, CDH9, KATNAL2, MIPOL1, CRYZ, MZT2A, PTGDR, GRIA1, DDX19A, LRFN3, C19orf47, SLC30A9, LGR4, TRAF6, RUBCN, KCNK1, SERPINI2, VEZT, DDO, KLF10, CES3, GALNT18, DTWD2, CLDN1, DISP3, SELPLG, IGFBPL1, GBE1, MUSK, CCM2L, SLC5A9, EXOC8, CBLN3, NAPB, ABCA9, TIAM1, KLHL9, FMO3, RPL11, HSD17B14, CCNC, TRIM58, POLE2, ARHGAP17, PDK3, TIMD4, CGA, HACE1, PABPC5, INSL3, SOCS2, APTX, VARS2, ATAD2, SLC22A15, SPRED1, CAPZA1, FAM241B, HOOK2, CLEC14A, YWHAQ, DDX1, MT1F, GGT7, ZNF316, GLO1, LAMTOR3, KNSTRN, FGF10, LSM10, GBP5, ORM1, CLGN, ARMCX4, CDC73, CD99, ARHGEF37, GTF2H2C, SH3BGRL, NOTCH3, SERPINI1, PLPP4, PRDM6, AFAP1L2, CALB1, DLG4, TRIP11, ZNF398, RRAGD, RAP2B, C6, SLCO4A1, PCDHA1, DHH, ZNF169, IL13RA1, EIF3CL, KRCC1, MRPS10, FRMPD4, RILPL2, PLA2G4A, KCNK9, JPH2, PRH1, FAM50A, TFAM, BTBD8, F11R, KAT14, SENP2, CPED1, CSTF2, RNF20, FCN1, AGA, MFNG, PRMT2, FGR, PLA2G12A, TRIM27, SPG21, CDH18, ATIC, RAD23B, C19orf12, N4BP2, RETNLB, DYSF, SERPINH1, MAGI2, TMEM218, SYF2, CD300A, ARSK, ABRA, CDAN1, BPNT2, LRIG3, PEX13, FRK, HAND2, UNC79, WASHC2A, SPOCK3, SC5D, HCRTR2, SCRG1, PTH2, CHRNE, WNT8B, SMIM17, HPSE2, PPP2R3B, DPH3, CNTN6, ZNF283, CNTNAP3B, QKI, LPAR1, PLA1A, ABLIM2, LNPK, NDUFAF2, GOLGA8M, FBXO7, ZFAND5, AZIN2, ADGRG6, ZSCAN12, GOLGA8Q, RPL7, DAAM1, PCNP, THRB, C9orf72, AZIN1, ZFX, LMBRD1, ASB9, TLR1, STAM, HAO1, CTSB, RPL34, STK17B, GARIN4, UBQLN2, SMAD9, CBLN2, REEP6, C18orf21, NETO2, SLC35F3, PKHD1L1, FH, VCAM1, PABPC1L2A, MNX1, PPDPFL, ANKRD22, ABCD2, AOPEP, AKR1C2, PHF7, CERS4, SLC28A1, SAYSD1, DAPK3, ANXA1, APOBEC3F, IMPA1, EXOSC2, MYLIP, DYRK1B, CHST12, SLC24A3, ALDOA, TRIM35, GADD45G, MEMO1, SLC5A12, MEGF6, ZNF34, PSMB1, LRRC2, TGS1, SDHB, RGS9BP, TAFA4, FZD2, SYNJ2, CTSS, ARPP21, PSMA6, DNAJB5, TM9SF2, B3GALT9, GNAQ, ATP9A, NOL6, ITGB1, AGFG1, C1QTNF7, HLA-DQB2, TGFB2, DDX47, TRPM3, OBSCN, BSND, AGMO, GTF2H2, HMGB1, SACK1E, CDKL2, SGIP1, TOLLIP, RGS10, RARRES1, EIF5A2, RGS14, TSLIG2, FGA, GTF2B, USH1C, TRAPPC8, GRAMD4, NPAT, HTR1E, ASGR1, PLEKHD1, FTCDNL1, UBXN10, ACOT4, TMEM215, B4GALT6, SCG2, GPC4, NRG3, SPINDOC, CRISPLD1, SLC30A8, MEP1A, MERTK, VSX1, RTN2, PKIA, F5, UGP2, UBE2D3, MEOX2, CLYBL, TCEAL4, PI4K2B, LSM8, ZNF543, UBC, ZFAND4, CDH1, SEC61G, GHRHR, CES4A, FAM120AOS, ALG13, GALNT15, NIBAN1, CNOT2, MMADHC, SRGAP3, A4GNT, LRP12, SMIM8, TTC29, YWHAZ, PRKX, CNTNAP3, COL17A1, SFRP2, PTPN6, COL9A1, RBPMS2, S100B, CCKAR, MTCH2, SLC25A12, CSNK1G3, TASL, CPE, SMYD2, COMMD1, RGS7BP, CEMIP2, HLA-DQB1, CFLAR, ADCYAP1R1, PHC3, STEAP2, ACTN2, ZNF852, CD81, AKAP8, SLC36A3, SPRY3, PAIP2B, MB, ABCB9, ZDHHC11B, C5orf22, NLRP7, TRMT61A, RGP1, RNH1, WWP2, NPTXR, HAPLN2, ZFP62, BOK, NCK2, WSCD2, TOMM70, ASAP3, GNA15, SOS1, FCRL2, NSRP1, MTERF3, LURAP1L, TUSC3, RAMP1, BHLHE41, TMA16, NADK2, RPP40, ALDH7A1, CNTN2, DIAPH3, GPBP1, OLFM3, OPA1, SERAC1, CERCAM, AMY2B, HS1BP3, ELP6, PPP6C, ORMDL1, STT3B, PSMB9, GTF3C6, NUDT4B, OSCP1, DMXL1, COL13A1, TMEM161A, AFG2B, SLITRK3, TMEM98, C2orf92, TGFBR2, SPRYD7, UBB, DRD1, PNPLA5, GNL3L, GSR, RESF1, TRIM44, HAVCR2, NAMPT, GMPS, CEACAM4, RPP14, ST13, TRHDE, HNRNPA3, RETREG1, KRT24, PABPC1L2B, BARX2, JMJD6, POLG2, ACP3, LPAR5, POMP, ZNF527, PTDSS1, SNTG1, ZNF292, ZNF676, TMEM71, TMEM239, GAST, RFX5, STK40, CBX1, NTAQ1, STXBP5L, ZNG1A, KANTR, PDE1A, EDRF1, GPRC5A, MEGF9, AGAP4, DNPEP, EGR1, ZNF404, SULT1C4, USH2A, UGT3A1, RPH3AL, MAP10, UTP15, KPNA5, ELOVL7, HTR1F, ENDOD1, PPP4R3B, NPM2, ANTXR2, ADIPOR2, CLK4, C11orf21, HNRNPDL, KIF1C, RALGPS2, GGT5, UBALD1, EPGN, NSUN4, HNRNPK, PDE6C, ZNF728, ANKRD30B, KCNJ2, ZBED6, FER, STX11, CUL7, NHLRC3, TIE1, ADH5, RIMKLA, COPS3, PRKDC, IQUB, CRIPT, PLP1, SLC66A1, PPP1R3G, PRRG2, CHLSN, CD6, UBA1, FASTKD2, SLC16A12, ZSCAN23, QDPR, LEAP2, ZNF620, SLC25A4, GEMIN8, PCDH20, ARMH4, MAGOHB, ZNF66, ATP1A2, OTUD1, WDR31, FHL3, H4C11, MLIP, ZNF317, CLDN8, NELL2, SLC25A48, MRAS, BCL2A1, STIM2, DIO3, B3GNT3, GDAP2, SDC2, H4C12, PARP12, ERMN, FAM110C, FRS3, PDZRN3, ANXA11, ADGRL2, SLC38A9, RAB39A, ATG14, GLG1, ERICH1, BEX3, IPO11, LAMA4, HEY2, ATPSCKMT, DPP4, FAM217B, SFPQ, CETN3, SFMBT1, ATCAY, RNF40, GOLGA8O, TVP23B, FKBP5, NEU2, LDB3, TMEM138, UPF3B, CBS, C2orf76, SLC35H1, MYL7, COL4A1, RAPGEF5, SLC27A6, TPST2, GK, GHITM, TRPC6, SFRP1, PHACTR3, SFT2D2, ADH1B, ARPC2, S100A2, IFT25, NFKBIA, AGPAT5, HLA-DPB1, FLNA, ANKRD44, HLA-DOB, VWA1, LY6E, CCDC42, ZNF189, FN1, PDCD1LG2, ELF1, TMEM150C, FBXO3, FAT2, TNIK, SAA1, TOM1, FLYWCH2, VWA2, BTF3L4

Column: 41467_2022_30017_MOESM3_ESM.xlsx-Unannotated_3_UTRs-Unnamed_13
Caption: We applied F3UTER to 3’ unannotated intergenic ERs identified by Zhang and colleagues**1**  Supplementary Data 1
Genes (1543): CLGN, ANKRD49, SPATA33, CRYZ, TOX2, DYNC2I1, DUSP22, PFKFB4, FAM110B, TRA2B, AGTPBP1, WASHC2A, TIGAR, LRRC4C, SGCB, GABRR2, SLC2A8, ARL14EP, IGF2BP2, CD200, GPAM, TRPM3, HAO1, RBPMS2, VPS54, ENTREP1, MYO18B, TRHDE, CARD16, SLC5A12, TSPAN33, GBE1, CNDP1, SCN2A, FRMPD4, SP140, GLO1, ABCA9, CDH9, FBXO36, EIF4E3, SF3B5, GGT5, PROK2, KLF10, USP25, GRK1, CGA, GATD1, GRM5, ISG20L2, ZCCHC9, ZNF727, DNAJC22, KRT24, ZNF805, AGPS, TAFA4, ARMCX4, FAM120A, PHYHIP, CDAN1, N4BP2, GOLGA8T, PCDH7, NDNF, MGAT4B, LRRC31, AARD, PPP2R3B, SPRTN, TMEM135, SLC5A5, PIGP, TRIO, ZMYM1, HS1BP3, FADD, LRIG3, ELF1, PNP, IPO11, CLHC1, CD300A, PIK3CG, FAM217B, EGLN1, DSEL, SASH3, GOLGA6A, PBLD, PLEKHA8, SPRYD7, CLDN1, VWA2, FAM120AOS, MRPL17, COA4, CYP2C19, SCRN3, FKBP2, RAPGEF1, YIPF7, PLXNB1, RAPGEF2, KLF2, ZBTB7A, PTGFR, PCDHB2, PTPN6, TMEM38A, DIP2A, TRMT61A, NPTXR, TINCR, SDHAF4, BYSL, COMMD1, MT1F, ZSCAN31, MSH3, PSMB1, PPDPFL, FBXO34, SLC27A6, RPH3AL, IFIT5, CALB1, EIF5A2, FXR1, TCF21, PLA2G5, DYSF, FERMT1, TMEM98, SFT2D2, RNF40, SCG2, EXOC6B, UBE2D3, MDGA2, NMRK2, SCAMP1, CTSS, ANKRD16, ADK, TCAIM, MYOM2, COL19A1, RIDA, GPRC5C, DTWD2, RTL8C, ASB9, BEX3, RPP14, NXPH1, RWDD2B, CDC42EP2, PRKX, VWA5A, FAM3C, TAS2R5, SENP6, ENPEP, DNPEP, NRXN3, TGS1, RIMKLA, OR14I1, TMPO, AKIRIN2, ZKSCAN4, CYP39A1, METTL8, FCRL2, SYAP1, PTN, ATAD1, URB2, UGT2B7, LPAR1, PNPT1, ANXA11, GNA15, RAB39A, CPE, MEGF6, CTSB, VARS2, ZNF852, SNRNP70, SPG21, ZDHHC13, ABCA6, ZNF66, TUSC3, ELP6, RPSA, CDK9, BCAM, ADAMTSL2, UBB, HEMK2, MMADHC, DYRK1B, ZFAND1, ITGAX, DLC1, REEP6, KBTBD13, SAYSD1, SLMAP, TRIP11, RASSF2, CDK18, ZNF136, AKR7A2, TRAPPC6B, ACAD11, HAPLN2, ANK3, MARCHF1, RGR, AASS, KCNMB4, FGR, PTPRF, ARHGEF3, GGA2, CYCS, YWHAQ, QDPR, ING2, SOS1, IFNAR1, FBLN7, ALDH3B2, ZMIZ2, LIPT2, RASSF10, DENR, UBE2V2, FAM81A, TMEM218, PSMA6, PDE3A, TCEAL4, CDC73, ARHGAP17, ROPN1B, CNTF, EXOSC2, RSAD1, ASAP3, ZNF354B, GMPS, LUZP2, SEPTIN7, ABCD2, DAPK3, PRR5L, SENP2, CD81, SLC5A9, GSTM5, ATP10A, EOLA1, TMEM164, SHROOM4, UMPS, OTUD1, CNTN6, DCAF16, TLN1, BLVRA, TLR5, C11orf21, F5, GATM, MOGAT3, ALG13, POMP, MPZ, RGPD8, LIPH, ABCB1, KPNA2, G6PC1, AFAP1L1, PAIP2B, HK2, TMIGD3, RBP5, WDTC1, SNTG1, ADCYAP1R1, EXOC8, C2orf92, S100B, UGT3A1, CNKSR2, PABPC1L2A, RGS9BP, WDFY1, LYPD6, FAM135B, ZNF638, WNT8B, KANTR, ZNF554, UNC79, ACSM2A, COX7C, GOLGA8O, MMAB, C6, NRG3, NT5C1A, FER, CLU, EXTL3, NDFIP1, SDHB, DHCR24, STYK1, CDC5L, CCNO, ADH1B, FOSL2, ZNF761, UBALD1, SLC22A15, AQP1, DPH2, TNNT2, C16orf96, FAM241B, VEZT, COBLL1, LSM5, CA4, NGB, MAP4K5, PDZRN4, NOL10, GLG1, PCDH17, OPA1, DBF4, COL9A1, PAK1IP1, RBM43, AZIN2, NFKBIA, QARS1, HDGFL1, MASP1, GK, RNH1, SPSB1, CPS1, BRWD3, ZZZ3, FBXO3, E2F2, ILDR2, HMGN3, COL14A1, SLC25A15, PHF20L1, GPR12, PCDHB15, AGAP4, DIO1, SERPINB4, ATP6V1B2, FGA, ZNF415, TYK2, MFNG, GRIA1, SETD7, ATP9A, SEC31B, PI4K2B, GLT1D1, HOOK2, RAPGEF4, TMEM192, ZC3H15, TULP2, ZNF98, FN1, SGPP2, FH, BAZ2B, EFCAB13, CISD1, RMND1, SYDE2, FGF10, GRID2IP, STX11, ZAP70, RETNLB, PLA1A, KLHL1, RESF1, EDA2R, ABCG1, PEX13, ST6GALNAC5, CCNL1, SEMA3B, HPX, IL20RB, MRPS10, RALGPS2, MOGAT1, ACOT12, C3, PANK1, NADK2, UFL1, SAP30, SLC35B4, ITPRIP, OSBPL2, ZNF527, ARMH4, SERPINI1, RAD23B, TRHR, CSNK1G3, WDR75, RETREG1, CES4A, APP, RNF11, C1QTNF8, TVP23B, MEOX2, MT1HL1, SH3BGRL, COG6, GSDMD, GRAMD1A, NUDT4B, CCRL2, ZMYM4, C20orf96, PDE6D, CNTNAP3, SBSPON, SLC52A1, PJA1, TNKS2, SACK1E, TMPRSS4, DMRT2, SLC17A6, OBSCN, PDZD9, STEAP2, FGB, CCDC158, TXNL4B, UBQLN4, BNIP3, CLNK, PRMT3, RTN2, REL, CFH, NAA50, ZNG1A, GPR55, PRRG2, APLNR, TRPC7, IL22RA1, URAD, TMEM161B, RAMP3, CEMIP2, BCL2A1, CEP57L1, CSRNP3, MIPOL1, ABTB1, GSR, TMPRSS5, ARPP21, COPS2, NOTUM, EEF1A1, RNF216, NIPBL, SLC25A12, FDX1, C7, ZNF157, TENT2, HSD17B7, ZBED6, XPNPEP2, AMY2B, ADIPOR2, RGS7BP, PLA2R1, VWA1, HEY2, CBLN2, HPSE2, ZNF621, TOP1MT, GRIA2, PHF7, RAMP1, OLFM3, GSTA3, OVCH2, CERCAM, PLEKHA1, ACTN2, SLC6A11, CFHR5, SULT2B1, FAM50A, HLA-DOB, PML, ARPC2, CPSF2, KCNS3, SPIN2B, TMCO1, UBC, BOK, PABPC1L2B, ZNF676, HAVCR2, B4GALT6, NRG1, COL17A1, B3GALT9, ZSCAN20, CFLAR, GPC4, SLC52A2, RAB18, TRIM8, PHC3, PRPH2, UPF3B, PTH1R, RTL8A, BHLHE41, ABHD15, WDFY3, ZNF728, TMEM154, BTBD8, TMT1A, ZNF517, LAMA2, ANKFN1, SFPQ, GPRIN2, MUSK, MOV10L1, EHD3, HLA-DQB1, CTTNBP2NL, GNAQ, CEP128, IQUB, LRP12, PARN, NPR1, GKN2, EXOC2, PDE1A, POMGNT2, WNT16, DHH, ALDOA, ARHGAP8, CRIPT, RIN3, RANGAP1, SLC2A3, GPD1L, RNF19B, SUCO, ADCY5, HNRNPH1, PABPC5, CTNND1, LRRC2, TRAPPC9, CLEC18C, TNS4, MRAS, RARRES1, TMA16, JMJD1C, SNX13, ARRDC2, IFT25, SERF1A, GDAP2, SP140L, FRMPD2, APOL3, DCLK1, LURAP1, CHI3L1, CES3, NPAT, CETP, RNF20, SVOP, PDK4, PLEKHD1, ZNF622, TMEM161A, SLIT2, TAS2R10, NTF3, TRIM58, NRSN1, AKAP8, CDK20, ATP5MG, CASP1, GLRA1, ASCC1, ABCB11, ADGRG7, STAM, RERG, LONRF3, OTUD6B, SLC29A1, AP5S1, SMAD9, SLC25A43, ZNF75A, IMP4, CHRNE, LGR6, RAD1, KCNK1, STMN4, OXR1, FAM216B, SPIN1, YWHAZ, KATNBL1, SDC2, AGA, DOCK11, KNSTRN, CXCL13, COL4A1, HNRNPK, IRAK3, F11R, NPM2, LY6E, BSN, BPNT2, RETSAT, H2BC4, PPP1R3C, ARHGEF37, SLC27A4, GTF3C6, PICK1, GLP2R, TNIK, TRIM27, SEC61G, ARMCX3, FZD2, PLSCR4, GM2A, KLRG2, KCNJ4, KAT14, ENOX1, SERPINI2, DIS3L2, CFAP46, FHL5, TRMO, LILRA1, MBTPS2, TSPO, PITX1, IRF2BP2, NAMPT, JAK2, TMEM138, SYNJ2, PTAFR, ZXDA, ST6GALNAC1, NPIPA1, RGP1, ANKRD44, DDRGK1, SNX19, AKAP10, SIN3B, RSPH3, HLA-DQB2, PPA2, USH1C, DBH, RNLS, TBC1D5, BSND, TM9SF2, HNRNPDL, GTF2H2, SLITRK3, ZNF708, PRDM6, POLR1B, GASK1B, GTF2H2C, ZNF620, RGS14, MAP7, H3C13, SLC16A13, HSPA1B, RBM17, SLC35H1, TTC29, C5orf22, LAMP5, ACACB, EXOSC1, ABCB7, RFX5, TSLIG2, ADGRL2, CCDC160, CNPPD1, ZNF283, MPZL2, NUP93, CD93, FSCN1, BBS12, RSPO3, PTH2, MEGF9, NTRK2, TXK, TMEM71, KCNA4, BARX2, ZNF138, FOXD2, MEMO1, INSL3, FOXD4L1, ZNF207, FHL3, IMPA1, SCRG1, MAGI2, FAM151B, PPFIBP2, ZSCAN23, FRA10AC1, GADD45G, PLS3, PPP1R3G, RITA1, SLC16A12, DSC3, GOLGA8M, CFAP97, NTAQ1, TASL, DCTN6, ZNF565, HGFAC, CCNC, FOLH1, PRSS1, PRR9, CYRIA, CD244, UBE2J1, DAAM1, CLK4, ARMC9, HIF1AN, GPR160, ZNF34, ZBED8, ZNF211, ALOX15, SMIM12, ANKMY1, HSPA4, ZNF813, SLC28A1, FMO3, MEGF11, CHST12, HCFC2, LPAR4, ATCAY, FASTKD2, PCNP, COL13A1, NMNAT1, IGFBPL1, ENTPD6, LTN1, POFUT3, MSRB1, KLHL18, WSCD2, ANKDD1A, RPL34, SMC1A, ZNF404, SERBP1, DEPTOR, GHRHR, CACNG5, MSL1, STBD1, ERICH1, ACBD7, ZFX, UGP2, B3GNT3, SFRP1, TMEM174, PIK3R5, TMEM150C, MICAL2, MBL2, EMC2, TSPAN13, KCNA5, CLYBL, SMYD2, MAP2K7, NTNG1, LRFN3, ANKRD62, CTH, SSH1, PDK1, SLC10A2, AFG2B, GALM, SOX5, GABRA4, KCND2, SLC25A28, FRK, ZFAND4, ATP1A2, PPP5C, KCNK5, TRIM44, ORM1, TAF1A, DHTKD1, SLC9A2, FGD2, TTC23L, DUSP3, TMEM144, NDUFAF2, ATOH8, SPINDOC, COPS3, APOBEC3F, NCALD, BCO1, ADGRB2, ARSJ, NLRP7, NABP1, C19orf12, SLC22A9, IQGAP3, METAP1, CLVS2, ADGRG6, CHLSN, BMP7, POLR3C, PICALM, FBXO7, SAA1, TMEM18, ZNF717, TRIM23, ACOX3, SFXN4, PON3, NMRAL1, CXCR1, MTCH2, C2orf76, UBQLN2, C1QTNF7, AGPAT5, PLSCR1, IGSF11, NOL6, SLC67A2, DPH3, BTLA, USP33, SPOCK3, SERPING1, STRN, MEP1A, HSD17B14, TRMT9B, ZDHHC21, SYF2, TPST2, POLG2, NOM1, ZFAND2A, UBIAD1, ST8SIA6, TGFBR2, MVK, NAPB, RCVRN, GIMAP5, HEATR6, TMEM215, CRHR2, LAMA4, PRLHR, PARP3, DPP4, CDNF, LTBR, MSANTD4, DIO3, MAGOHB, A4GNT, ANKRD33B, FRRS1, OSTF1, ZNF71, FKBP5, NOTCH3, PCED1A, EOLA2, OLR1, NAGK, CASP5, CYTIP, ORMDL1, UTP15, DST, AGXT2, ZNF578, SLC25A4, KBTBD3, TRPC3, FHIT, SPINK1, VSX1, SLC36A1, RUBCN, VCPKMT, AS3MT, CD47, ZNF844, CCND3, GPNMB, POLE2, FHL2, PTGDR, FAM149A, IFI16, TIMM8A, CERS4, CYP4F12, AKAIN1, LSM10, CACNG4, DECR1, GOLGA8K, SH3BGRL2, SLC25A48, FAM110C, ZNF460, SULT1C4, HACE1, UTS2R, SURF6, CDH18, NICOL1, PNPLA5, CNOT2, CNTNAP3B, SLC17A2, ZKSCAN3, CD99, FHIP2B, KBTBD2, DNAJB5, QKI, SDHA, ECRG4, BTF3L4, LNPK, SMPDL3A, SERINC3, PLRG1, H2BC12, ABCA3, EXOG, SUPT3H, ZNF557, SIAH2, STK40, DCAF12L2, PLAC9, PTDSS1, CDH1, GLUD1, PKHD1L1, ALDOB, ANKRD30B, MUC21, PPP6C, CCKAR, RPL7, KPNA5, ZNF316, PPP1R36, MSRB2, IGFBP4, MBOAT1, ELOVL7, QPCT, GTF2B, RBMX2, TRPC4, DTX2, SERAC1, SGIP1, LHFPL1, MZT1, KIAA1755, CNTN2, CDH8, GSDMB, TMEM132B, OR13J1, APBB1IP, PRMT2, SERPINB9, FUNDC1, HNRNPA3, ZNF169, CDH26, AGFG1, MSANTD1, AMD1, NIPAL3, TOM1, RASA4B, HMGB2, CBS, PDCL3, NME5, LGI2, SPRED1, ARHGAP31, TRAPPC8, STT3B, MYADM, DRAP1, MRPS31, ABHD17B, WDR31, CLEC14A, ZNF487, KIAA1586, AOAH, PFKFB3, XIRP1, YTHDC1, ACP3, SUDS3, H4C11, SELPLG, CARD11, FTCDNL1, CUL7, HAND2, SMC3, IL1R2, VAV3, MINDY3, DIAPH3, ZNF800, MYBPC1, NAF1, CD6, MRPS30, EGR1, CDCA2, LUC7L2, UBXN2B, SNX18, GP2, PTGER2, WDR27, HCRTR2, NSRP1, LMAN2, LRP1B, ZFP62, RGS10, HEYL, ARL5A, ITGB1BP2, EIF1AD, MUC4, CEACAM4, MIDN, PDK3, FBXL4, RILPL2, IP6K2, FLYWCH2, MOB4, FGF12, LRRC34, MX1, DOHH, RAP2B, MYLIP, ZNF189, NELL2, XIRP2, NPY1R, NIBAN1, SLC38A9, MAP10, KIF5B, UBA1, MPDZ, TRAT1, ADH5, ENSA, DHX35, MNX1, IBA57, RAB6C, ZNF234, CRISPLD1, TIE1, DDX19A, ALDH8A1, C18orf21, ALK, COA5, PLPP4, ZNF568, BRD2, PABIR3, RPP40, GPRC5A, NARS1, GFPT1, VCAN, FOXI2, STK17B, SEC24B, ZNF292, TMSB15B, AVPR1A, EDRF1, DMXL1, PTPN20, WWP2, SLAIN1, FIBIN, ALDH7A1, C2CD4B, ANKRD13C, SFRP2, HAP1, KCNH8, GOLGA8Q, ANKRD22, EDIL3, STIM2, KIF1C, EFEMP1, CPED1, MFSD11, POLA2, IFITM1, ABCB9, CDC42EP4, TTYH3, ZNF787, PCP4L1, PPP1R12C, TMEM168, SRGAP3, SLC66A1, LAMTOR3, GHITM, ZNF74, ASB8, CHCHD4, FAT2, ABRA, SSBP2, MRPL3, EIF3CL, TBC1D19, LILRB2, TFAM, STXBP5L, NSUN4, PSMB9, KRCC1, BIRC6, IGHMBP2, VCAM1, CLIC2, LTBP4, GATA4, ACTR3, PDE6C, FRS3, ITPRID2, TOMM70, AFAP1L2, SP5, HLA-DPB1, SLC30A9, PCDH10, CBX1, OSTN, RPL11, MB, DHODH, MASTL, IVL, LRRTM4, ZNF714, PTGIR, RPF1, OFD1, INVS, GEMIN8, LURAP1L, MAPK14, IL17RD, KLHL9, PDZRN3, LIPN, NEK10, AGR3, PLA2G12A, JMJD6, TTBK1, HOMER1, CD300C, IL17REL, FYN, SLCO4A1, PKIA, CHCHD3, RBM19, SWI5, CIMIP5, LTBP1, GDF6, SMIM17, AGMO, ZNF398, TIMD4, PARP12, MEAF6, ZNF236, SPRY1, PROSER3, ATG14, GNL3L, ZNF678, NDUFA5, HMGB1, SGSM1, IL13RA1, MMGT1, ZNF773, SOCS2, RBM41, GPBP1, CDH2, MZT2A, TIAM1, ZNF737, DPP8, SLC24A3, MAGI3, DDX1, PLP1, ZFAND5, RCSD1, SOCS5, GAST, TRPC6, ZNF543, GGT7, DISP3, TACC3, SF3B3, IFI30, MERTK, TGFB2, PALS2, CAPZA1, SPRED2, ARK2C, METTL2A, FAAH, IL1RAPL1, RGS22, ABLIM2, PRKDC, TRIM35, SELENOK, RPS15A, LSM8, STX7, H3-5, PIP4P2, BTD, FBXO8, USP40, CDKL2, ZCCHC4, CATSPER3, GID4, ZDHHC11B, TCAF2, ENPP6, NSMCE4A, OR2W3, ITGB1, CCDC42, ATP6V1H, SLC9C1, EPGN, TLR1, RAPGEF5, KCNJ2, ABCF3, MLPH, MFSD6L, UBXN10, SMIM8, NSL1, ZNF317, MED8, OSCP1, OPCML, SERF1B, PHACTR3, HDAC11, APTX, XRCC5, MTERF3, ASGR1, ANXA1, SC5D, CFHR3, SLC10A6, HTR1E, ARSK, ARL4D, LPAR5, SPCS3, S100A2, HTR1F, CSGALNACT2, AOPEP, C1QB, GALNT15, ZCCHC14, GLUL, TOLLIP, KRABD3, NYAP2, AKR1C2, CSTF2, CBLN3, NMD3, CSF2RA, EMB, HLA-A, ADGRV1, KCTD3, LEAP2, LOC102723971, VPS41, ZNF555, UGT8, CCSAP, MELTF, DGCR6L, DLG4, KCTD9, GAL3ST3, CCM2L, PKD2, ZSCAN12, ATPSCKMT, DDO, HACD4, TAF7, CC2D2A, PLOD1, SYNPO2, DCDC2, TRAF6, LFNG, C11orf91, ATAD2, RNF7, KATNAL2, SFMBT1, IFTAP, TMEM242, ACOT4, GRAMD4, FIGNL1, GALNT18, OGDHL, ERMN, CDRT4, PDCD1LG2, ZNF573, NETO2, AZIN1, SPTBN2, CETN3, HSPB3, SART1, NRIP3, FLNA, FCN1, LDB3, STATH, ISX, PPWD1, ATIC, C9orf72, DDX47, DRD1, KCNN4, MUC17, TAF12, GSTA1, MTF2, PCDHA1, ARHGAP40, RRAGD, CUL4A, PLA2G4A, KCNJ1, NEDD4L, C19orf47, ARL16, TSPAN15, LGR4, RND2, ANTXR2, ULBP3, RRM1, CREBL2, BRAT1, SPINT3, MAS1, RRP1B, AK5, SLC35F3, NEU2, UFM1, LMBRD1, GALNT5, ZRSR2, HLA-DQA2, PLD1, CCDC69, NFRKB, HLA-DRB1, SERPINH1, SULT1B1, ATP2B3, MYL7, GBP6, ENDOD1, THRB, MAP3K7, CLEC18B, ATF3, KCNK9, NCK2, CCNT1, CLDN8, RALGDS, MLIP, GBP5, AADACL3, ADGRE3, JPH2, ACOT2, ST13, NHLRC3, DARS2, SPRY3
